Paper: PMC9846845
Source: Rummagene, which extracts columns of genes from supplementary tables. Genes are given as human symbols even where the study used another organism, and not in the table's order.

Column: DataSheet_2.xlsx-S3_Signaling_proteins-Pname
Caption: experimental redox proteomics analysis of SCC-61 and rSCC-61 cells (overlapping proteins are shown in **Supplementary Table S1**)  Click here for additional data file
Genes (18): AKT2, EEF2, EGFR, EIF4E, IGF1R, MAP2K7, MAP3K5, MAPK8, MYC, PDK1, PRRT2, PTEN, PTK2, RPS6, STAT1, STAT3, STK11, TP53

Column: DataSheet_2.xlsx-S4_Metabolic_reactions-enzyme
Caption: experimental redox proteomics analysis of SCC-61 and rSCC-61 cells (overlapping proteins are shown in **Supplementary Table S1**)  Click here for additional data file
Genes (44): ADA, ADK, ALDOC, ANPEP, APRT, CAT, CBS, CDO1, CPS1, CSAD, G6PD, GAPDH, GCLC, GDA, GGCT, GLUL, HMGCR, HPRT1, NT5C2, OAT, ODC1, OPLAH, OTC, PFKFB3, PFKM, PGD, PGLS, PGM1, PGM2, PKM, PNP, PRPS1, PSAT1, PSPH, RPIA, SHMT2, SLC25A1, SRM, TK1, TYMP, TYMS, UCK2, UPP1, XDH

Column: DataSheet_2.xlsx-S5_Signaling_reactions-Downstream
Caption: experimental redox proteomics analysis of SCC-61 and rSCC-61 cells (overlapping proteins are shown in **Supplementary Table S1**)  Click here for additional data file
Genes (28): AKT2, EEF2, EGFR, EIF4E, FASN, G6PD, MAP2K3, MAP2K4, MAP2K7, MAP3K5, MAPK8, MYC, PDK1, PGM1, PGM2, PKM, PTK2, RPS6, SHC1, SHMT2, SLC25A1, SLC2A4, SOD2, SREBF2, STAT1, STAT3, TK1, TP53

Column: DataSheet_2.xlsx-Table_S1-Unnamed_1
Caption: experimental redox proteomics analysis of SCC-61 and rSCC-61 cells (overlapping proteins are shown in **Supplementary Table S1**)  Click here for additional data file
Genes (5): EEF2, EGFR, PKM, SHMT2, STAT3
